Gene lists read by software from the paper's tables and supplementary files (Rummagene). Names were converted to human gene symbols, whatever the organism studied; row order is not kept.

Genes (12): ANXA1, H2AZ1, LUM, MAOA, PLAT, PLAU, PPIA, SDHA, SERPINE1, STC1, TGFB2, YWHAZ
Column: 1471-2164-12-151.nxml--Gene
Caption: difference in the results generated by the use of primers for longer amplicons (Table **4**)  Sequences and GenBank accession numbers of re-designed primers used for qPCR analysis during experiment 4ANXA1H2AFZLuciferaseLUMMAOAPLATPLAUPPIASDHASERPINE1STC1TGFB2YWHAZ

Genes (1214): AADAT, AARSD1, AATF, ABAT, ABCF1, ABCG2, ABCG8, ABHD17A, ABHD6, ABI2, ABR, ABT1, ACAA1, ACAA2, ACAD9, ACAT2, ACO1, ACO2, ACOT8, ACOT9, ACP1, ACP6, ACSL5, ACTA1, ACTN1, ACTR6, ADA, ADGRG1, ADH5, ADHFE1, ADSL, AGFG1, AGMAT, AGPS, AHCY, AIMP1, AK2, AKAP1, AKR1A1, AKR1B1, AKR7A2, AKT1S1, ALAD, ALDH7A1, ALDOC, ALG11, ALG14, ALG8, ALK, ALX1, AMBRA1, AMIGO1, AMZ2, ANAPC10, ANAPC13, ANAPC7, ANGPT2, ANKRD13A, ANKRD17, ANKRD49, ANO10, ANXA11, AP1M1, AP2A2, AP2B1, AP3S2, AP5S1, APLF, APOO, APPBP2, APTX, ARHGAP22, ARHGAP24, ARHGAP26, ARHGAP27, ARHGEF39, ARID3B, ARL6, ARPC1B, ARPC5L, ARRDC4, AS3MT, ASB6, ASF1A, ASNSD1, ATG2A, ATL3, ATMIN, ATP2C2, ATP5F1C, ATP5IF1, ATP5PD, ATP5PO, ATP6V0D1, ATP6V1E1, ATXN3, AVEN, B3GNT3, BAG2, BAIAP2, BCAP29, BCAT1, BCL2L14, BCS1L, BDKRB2, BLMH, BMS1, BNIP3, BOP1, BORCS5, BPHL, BPNT1, BRD8, BRD9, BRIX1, BRMS1, BRPF1, BSPRY, BTBD1, BUB3, BYSL, C5, CACYBP, CALCOCO2, CAMLG, CAND1, CAPN13, CAPRIN2, CARMIL2, CARS2, CASP1, CASP3, CBR3, CBS, CBX8, CCDC134, CCDC59, CCDC92, CCL25, CCN1, CCNB2, CCNH, CCT2, CCT3, CCT5, CD320, CDADC1, CDC25C, CDC6, CDCA2, CDCA7L, CDK20, CDK3, CDK5, CDK5RAP1, CDK5RAP3, CDK8, CELSR2, CENPC, CENPM, CENPO, CEP164, CEP70, CEP72, CERS4, CHAC1, CHAF1A, CHCHD3, CHCHD7, CHMP1A, CHMP2A, CHMP7, CHURC1, CIDEA, CINP, CIRBP, CISD1, CISD2, CKAP2L, CKB, CLDN10, CLDND1, CLEC14A, CLN8, CLTA, CMBL, CMTM8, CNBP, CNIH4, CNOT1, CNOT10, CNOT2, CNPY2, COA8, COG2, COG4, COG8, COL5A3, COMMD4, COMMD8, COPB2, COPE, COPS3, COPS4, COQ3, COQ6, COQ8A, CORO6, COX19, COX5A, COX5B, COX7A1, COX7A2, CPSF2, CPSF3, CPSF6, CREB1, CREBBP, CREBL2, CRHBP, CRNKL1, CRYZL1, CSE1L, CSF1R, CTNNBL1, CTPS1, CTPS2, CTSB, CUL3, CWC15, CYB5A, CYB5B, CYFIP2, DAP3, DCAF4, DCUN1D1, DDB2, DDX20, DDX23, DDX24, DDX31, DDX39A, DDX56, DEF6, DEF8, DENND3, DEPDC7, DERL2, DGAT2, DGCR8, DGKH, DGKI, DHFR, DHODH, DHPS, DHRS12, DHX58, DHX8, DIMT1, DISP1, DKC1, DLGAP4, DMAC2L, DMAP1, DNAJA1, DNAJA3, DNAJB1, DNAJB6, DNAJC11, DNAJC14, DNAJC2, DNM1L, DNPEP, DOCK6, DOLK, DOP1B, DPCD, DPH2, DRC7, DRG1, DSN1, DSTN, DTYMK, DUS3L, DUSP10, DYNC1LI1, DYNC2I2, DYNLL1, DYNLRB1, DYRK1A, DYRK3, EBNA1BP2, ECHS1, ECI2, ECRG4, ECSIT, EDC3, EDF1, EEF1D, EFHC1, EFTUD2, EHD1, EIF1AD, EIF1B, EIF2B1, EIF2B3, EIF2B4, EIF2S1, EIF3B, EIF3C, EIF3D, EIF3F, EIF3G, EIF3I, EIF3J, EIF3K, EIF3M, EIF4E2, EIF6, EIPR1, ELAC2, ELF3, ELL, ELL3, ELMO2, EMC2, EMC8, EMG1, EMID1, ENTHD1, ENTPD5, ENTPD6, EPB41L4A, EPC1, EPHX1, EPS15L1, ERC2, ESD, ESYT1, ETFRF1, EXOC2, EXOSC1, EXOSC4, EXOSC6, EXOSC8, EZH2, F2RL1, FABP3, FABP5, FAF1, FAHD2A, FAM50A, FANCG, FAR1, FARSA, FARSB, FASTKD4, FAU, FBL, FBN1, FBXO15, FBXO22, FBXO31, FBXO42, FBXO5, FBXW11, FCF1, FCHSD2, FDPS, FEZ1, FGR, FHIT, FKBP4, FLAD1, FLOT1, FMNL3, FN3KRP, FNTA, FOS, FOXK2, FRMD5, FRY, FSD1, FTSJ3, FUS, FXN, FXR1, FXYD6, GAD1, GALK2, GALT, GAPDH, GCDH, GDAP2, GDF9, GEMIN6, GEMIN8, GGA2, GGCT, GHDC, GHITM, GIGYF2, GKAP1, GLOD4, GLRX3, GMIP, GMPS, GNB5, GNG12, GNL3, GNPTAB, GNS, GOLGA7B, GOSR1, GOT1, GPANK1, GPATCH1, GPATCH3, GPC3, GPHN, GPI, GPN3, GPRC5C, GPS1, GPS2, GPX4, GRAMD4, GRHPR, GRWD1, GSDMC, GSTM3, GTF2E2, GTF2F1, GTF2F2, GTF2H1, GTF2H2, GTF2H5, GTSF1, GUF1, GUK1, GYG1, H2AZ2, HACD1, HADHA, HADHB, HAGH, HAT1, HAX1, HCCS, HDAC6, HDHD3, HEATR1, HES1, HEXIM2, HGS, HINFP, HK1, HMGN4, HNF1B, HNRNPUL1, HOXA4, HPS4, HRH1, HSF1, HSH2D, HSP90AA1, HSPA1A, HSPA2, HSPA4, HSPBP1, HSPH1, IFI30, IFT122, IHH, IKBKB, IKBKE, IMMT, IMP4, IMPDH2, ING1, INPP1, INTS10, IP6K1, IP6K2, IRF1, IRF6, ITGB1BP1, ITGB3BP, ITPR1, IWS1, JAG2, JAM3, JAML, JPT1, JUN, KAT7, KAT8, KCNJ15, KCTD9, KGD4, KIF22, KIF24, KIF3C, KLF4, KPNA2, KRIT1, KYAT3, LAMTOR2, LAP3, LARP7, LCMT1, LCP1, LDHA, LDHC, LEAP2, LENG1, LEO1, LIAS, LIPT1, LIX1, LLPH, LMAN2L, LMNA, LPCAT3, LRRC51, LRRC8E, LSM10, LSM2, LSM3, LSM4, LTV1, LYAR, LZIC, MAD2L2, MAGI3, MANBAL, MAP1LC3B, MAP2K4, MAP4K2, MAP7, MAPK10, MAPK14, MAPT, MBIP, MCM3, MCOLN2, MDH2, MEA1, MECOM, MECP2, MED18, MED19, MED22, MED27, MED31, MED8, METAP2, METRNL, METTL13, METTL5, MFAP1, MFSD2A, MICAL1, MIX23, MLH1, MLH3, MLLT1, MLN, MMAB, MMS19, MNAT1, MPHOSPH8, MPIG6B, MRM2, MRPL10, MRPL11, MRPL14, MRPL2, MRPL21, MRPL22, MRPL27, MRPL3, MRPL30, MRPL35, MRPL37, MRPL4, MRPL40, MRPL41, MRPL44, MRPL45, MRPL48, MRPL51, MRPL52, MRPL53, MRPL55, MRPL58, MRPL9, MRPS11, MRPS14, MRPS15, MRPS17, MRPS18B, MRPS2, MRPS22, MRPS24, MRPS25, MRPS30, MRPS6, MRPS7, MRPS9, MRRF, MT3, MTCH2, MTCP1, MTMR2, MTRF1L, MTUS1, MUL1, MVP, MYC, MYCBP, MYG1, MYH10, NAA50, NAAA, NACA, NARF, NARS1, NAT10, NAXE, NBEAL1, NCAPH, NCF2, NCOR1, NDC80, NDEL1, NDUFA2, NDUFA5, NDUFA7, NDUFA8, NDUFA9, NDUFAB1, NDUFB2, NDUFB9, NDUFS4, NDUFS5, NDUFS7, NDUFV1, NDUFV2, NDUFV3, NECAP2, NEDD8, NEFL, NEIL2, NEK3, NELFA, NELFB, NELFE, NFIL3, NHEJ1, NHP2, NICN1, NIF3L1, NIFK, NKIRAS1, NLRC5, NLRP5, NMT2, NOC2L, NOL12, NOL7, NOS2, NOSIP, NOSTRIN, NPDC1, NPLOC4, NPRL2, NSA2, NSFL1C, NSRP1, NT5DC1, NUAK2, NUB1, NUBP1, NUCB2, NUDC, NUDT14, NUDT16, NUDT5, NUFIP1, NUP205, NUP42, NUP50, NUP85, NUSAP1, NXF1, NXN, NXT1, OGDHL, OGFOD1, OIP5, OLFM4, OMA1, ORC1, ORC4, OSBPL2, OSER1, OSGEPL1, OVOL1, OXA1L, PABPC1L, PAF1, PAICS, PAPOLG, PARK7, PARP11, PCCA, PCCB, PCNT, PDCD11, PDCD5, PDE4DIP, PDE6A, PDE6C, PDLIM2, PDPN, PDSS1, PDXP, PDZD11, PEDS1, PEX11B, PEX14, PFDN1, PGM1, PGS1, PHB1, PHB2, PHC1, PHLDA2, PHPT1, PHYH, PIAS2, PIGC, PIGU, PIK3CD, PIN4, PINX1, PIP4K2A, PIP4P1, PITPNA, PITRM1, PKNOX1, PLA2G12A, PLEK, PLEK2, PLK1, PLPP2, PLS1, PMEL, PMS1, POC1A, PODXL, POLA2, POLD2, POLDIP2, POLE3, POLR1A, POLR1D, POLR1E, POLR1G, POLR2D, POLR2E, POLR2G, POLR2I, POLR3A, POLR3C, POMC, POMGNT2, POP7, PPA1, PPAN-P2RY11, PPFIBP2, PPL, PPM1G, PPME1, PPP1R12C, PPP1R13L, PPP2R2B, PPP2R5D, PRDX1, PRDX2, PRDX5, PRKAG1, PRMT5, PRMT7, PRPF18, PRPF4, PRPSAP1, PRSS2, PSAT1, PSEN1, PSEN2, PSKH1, PSMA3, PSMA6, PSMB1, PSMC1, PSMD1, PSMD10, PSMD14, PSMD6, PSME3IP1, PSMF1, PSRC1, PSTPIP1, PTCD2, PTCD3, PTGR2, PTPMT1, PTPN2, PUF60, PUM3, PUS7L, PXMP2, QDPR, QPCTL, QRICH1, RAB11A, RAB1A, RAB27B, RAB32, RAB3C, RAB7A, RABEP1, RACGAP1, RAD18, RAD52, RALBP1, RALY, RANBP1, RANGRF, RAP1GDS1, RAPGEF1, RARRES1, RARS1, RASGEF1A, RASGEF1B, RASGRP2, RASSF7, RBM18, RBM34, RBM5, RCL1, RECQL, REPS2, REV1, RFC2, RFC3, RFC4, RFC5, RFX5, RGS22, RGS3, RIF1, RIOX2, RIPK4, RMDN3, RMND1, RMND5B, RNASEH1, RNF113A, RNF121, RNF139, RNF144B, RNF166, RNF168, RNF20, RNF31, RNF4, RNF43, RNF8, RORA, RP9, RPAP1, RPF1, RPF2, RPGRIP1, RPL38, RPP30, RPP38, RPUSD3, RRP1, RRP12, RTN4IP1, RUVBL1, S100B, S100PBP, SAP18, SAR1A, SART1, SCAMP3, SCAP, SCML1, SCN5A, SCNM1, SDHAF3, SEC11C, SEC22A, SEC22B, SEC22C, SELENOF, SEMA6B, SEPTIN11, SERF1B, SF1, SF3A1, SF3A2, SF3B3, SF3B5, SFRP2, SFSWAP, SFT2D3, SFXN4, SGF29, SGO1, SGTA, SH2D2A, SH2D3A, SH3BP5, SH3GL2, SHMT2, SIPA1, SIX1, SIX3, SKAP1, SKIC8, SLC16A13, SLC1A4, SLC25A1, SLC25A10, SLC25A11, SLC25A14, SLC25A17, SLC25A24, SLC25A26, SLC25A28, SLC25A33, SLC25A4, SLC2A8, SLC35B1, SLC35E3, SLC46A1, SLC68A1, SLC6A4, SLC7A7, SLC7A9, SMAD3, SMARCAL1, SMARCB1, SMPD4, SNRNP35, SNRPA1, SNRPB2, SNRPC, SNUPN, SNX9, SOD1, SOD2, SOHLH1, SOSTDC1, SOX15, SPA17, SPAG4, SPATA2, SPATS1, SPC24, SPCS3, SPDL1, SPRY1, SPTAN1, SPTLC2, SPTY2D1, SQOR, SRGAP1, SRM, SRP68, SRSF1, SSBP1, SSBP3, ST7L, STAG3, STAP2, STARD10, STAT2, STIP1, STK16, STK17A, STN1, STT3B, STX17, STX18, STX5, STX8, STXBP3, SUV39H1, SVOPL, SWAP70, SYF2, SYNRG, SYS1, TAF10, TAF9, TALDO1, TARBP2, TAX1BP1, TBC1D2, TBC1D7, TBC1D8, TBC1D9B, TBCE, TCF19, TCIRG1, TCOF1, TCTN1, TDRD3, TECR, TEK, TERF2IP, TFB1M, TFDP2, TFIP11, TGOLN2, THAP1, THAP11, THEM4, THOC5, THOP1, THTPA, THYN1, TIMD4, TIMM13, TIMM17B, TIMM22, TIMM23, TIMM9, TK1, TK2, TLCD1, TLE4, TM2D3, TMC4, TMEM11, TMEM125, TMEM126A, TMEM127, TMEM147, TMEM160, TMEM161A, TMEM167A, TMEM177, TMEM178A, TMEM184B, TMEM185A, TMEM209, TMEM39B, TMEM42, TMEM53, TMIGD1, TMOD1, TOM1L1, TOMM34, TOMM70, TOP2A, TOPORS, TP53I3, TPCN1, TPM1, TPM3, TPMT, TPRG1L, TPRKB, TRAF6, TRAK2, TRAP1, TRIM2, TRIM32, TRIM68, TRIP4, TRMT10B, TRPT1, TSC2, TSN, TSPAN5, TSPYL4, TTC1, TTC12, TTLL4, TUBB2A, TUBD1, TUFM, TXNL4B, U2AF1L4, UBAP2L, UBASH3B, UBE2A, UBE2B, UBE2D4, UBE2F, UBE2H, UBE2J2, UBE2L6, UBE2O, UBE2W, UBL4A, UBLCP1, UCHL3, UCHL5, UCK2, UFD1, UIMC1, UMPS, UNC119, UNK, UPF2, UQCRQ, UROC1, UROS, USE1, USP10, USP16, USP8, UTP11, UTP4, UXS1, UXT, VAMP4, VBP1, VCPIP1, VDAC3, VEGFA, VPS16, VPS26C, VPS29, VPS33A, VPS4A, VTA1, VTI1B, WASHC3, WDFY1, WDR13, WDR24, WDR41, WDR5, WDR70, WFDC1, WNT2B, WRAP53, WSB2, WTIP, XAB2, XPO1, XPO4, XRCC3, XTBD1, YEATS2, YJU2B, YWHAG, YWHAH, YY1, ZBTB48, ZC3H8, ZCCHC17, ZCCHC7, ZCCHC8, ZCCHC9, ZCWPW1, ZDHHC13, ZDHHC16, ZFAND2A, ZFAND3, ZFP69, ZKSCAN5, ZMYM5, ZNF106, ZNF134, ZNF142, ZNF143, ZNF181, ZNF184, ZNF3, ZNF304, ZNF318, ZNF34, ZNF354A, ZNF362, ZNF384, ZNF547, ZNF576, ZNF593, ZNF622, ZNF689, ZNF79, ZNF830, ZNHIT3, ZNRD2, ZP3, ZP4, ZPR1, ZRANB3, ZSCAN21, ZSCAN26, ZSCAN31, ZSWIM7, ZWILCH
Column: 1471-2164-12-151-S4.XLS-downreg-Gene_Symbol
Caption: microarray processing algorithm detected a total of 9178 informative Bos taurus probes corresponding to 8**4**  Additional file 4Table S2: Transcripts under-expressed in IVM oocytes compared to immature oocytes (GV)  Click here for file

Genes (359): ABLIM1, ACBD5, ACVR2B, ADAM9, ADAMTS1, ADGRL2, AGFG1, AGRN, AHCYL1, AHCYL2, AIF1L, AKT1, AMIGO2, ANAPC11, ANKIB1, ANKRD1, ANKRD11, ANKRD50, ANP32A, ANXA1, ANXA2, AP1S1, APP, APPBP2, ARHGAP29, ARHGEF12, ARHGEF6, ARIH1, ARPP19, ATP6V1A, ATRX, AXL, B2M, B4GALT1, B4GALT3, BAZ1A, BAZ2A, BECN1, BRD3, BRWD3, BZW1, BZW2, CALD1, CANT1, CAPN2, CAV1, CCAR1, CCDC112, CD200, CD9, CDC14B, CDC42SE1, CDC5L, CDK2, CDV3, CEBPD, CEBPG, CERT1, CHD1, CHD2, CITED2, CLIC1, CLIP3, CMPK1, CNTNAP2, CNTROB, COBLL1, COL12A1, COL4A1, CPEB2, CPQ, CRABP2, CREB3L2, CSNK1E, CSNK2A2, CSTB, CTDSP2, CTDSPL, CXCL12, DBI, DCAF8, DDX21, DDX24, DDX46, DHCR24, DICER1, DNAJB12, DNAJB5, DNAJC7, DOCK11, DOCK7, DPF2, DPP4, DSC2, DSG2, DST, DUSP11, DUSP16, EEF1E1, EIF4G3, EIF5, EXOC8, EXT1, FBXL20, FBXO9, FBXW7, FGD5, FHL3, FIBIN, FKBP1A, FSTL1, G0S2, GAL, GEM, GLG1, GNA11, GNB1, GOT2, GSN, GZMK, H3-3A, HDAC1, HEATR3, HMBOX1, HMGXB4, HSD11B1, HSD17B11, IFI6, IFIT5, IFITM1, IFITM3, IFT54, IGFBP3, IL33, IL6ST, INSR, IQGAP1, IRF9, ISG15, ISG20, ITGA2, ITGAV, JAGN1, KAT6B, KCTD5, KEAP1, KHDRBS1, KLHL24, KPNA1, KRT18, KRT8, LGALS3BP, LGALS8, LHFPL6, LMAN1, LOXL4, LRRC2, LUM, LXN, MAOA, MAP1B, MAP2, MAP2K7, MAP3K3, MARCKS, MARCKSL1, MATN2, MBNL2, MECOM, MEIS2, MERTK, METTL16, MFSD1, MICAL2, MMD, MMGT1, MMP1, MPHOSPH8, MRAS, MT1E, MTDH, MX1, MXRA7, MYO9A, NAA30, NADK, NAV3, NBN, NDP, NDRG1, NELFCD, NFIC, NIPBL, NMI, NPC2, NR2F2, NSRP1, NT5E, NTN4, NTS, NUDT2, NUDT4, OAS1, ODF2L, OLR1, ORMDL3, OXT, PABPC4, PAFAH1B1, PAFAH1B2, PAK1, PAK1IP1, PAM, PAPOLA, PARP14, PARP8, PCOLCE2, PDCD4, PDLIM1, PEDS1, PFN1, PGM5, PGR, PHF10, PHF20, PHLDA1, PKIB, PLAAT3, PLAC8, PLAT, PLAU, PLSCR4, PMEPA1, PMPCB, PNPT1, POSTN, PPP2R1A, PPP2R5A, PPP2R5E, PPP3CA, PPP3CC, PPP6C, PRKAG2, PRRC2C, PSAP, PSMC6, PTPN11, PTX3, PUM1, RAB11FIP2, RAB12, RAB6B, RAP2C, RARRES2, RASA2, RASAL2, RBBP6, RBFOX2, RBM18, RBP1, RCAN1, RIMS1, RND3, RNF11, RNF128, RNF130, RRAGC, RTN4, RYK, S100A11, SDC4, SELENOT, SERPINA5, SERPINE1, SGK1, SGMS1, SH3BP5, SHISA5, SLC39A8, SLC43A2, SLCO3A1, SMAD4, SMARCA4, SNAI2, SNTB2, SON, SPARC, SREK1IP1, SRP72, SRPK2, SRRM2, ST13, STAT1, STC1, STK38L, STK4, SYT11, TACC1, TBC1D23, TCF12, TCF4, TGFB2, TGFBR2, THBS2, TIAL1, TIAM1, TIMELESS, TIMP1, TIMP2, TIPARP, TMEM150A, TMEM165, TMEM176A, TMEM176B, TMEM181, TMEM37, TMEM51, TNC, TNFAIP6, TNFRSF12A, TNFRSF1A, TNFRSF21, TNRC6A, TNS3, TOB1, TRAPPC6B, TRIO, TSC22D1, TSHZ1, TSPO, TXNDC11, TXNDC5, UAP1, UNC119B, USP18, USP2, USP7, VCAN, VCL, VGLL4, VMP1, WWC2, XCL1, YTHDC2, YWHAB, YWHAE, YY1, ZBTB16, ZC3HAV1, ZCCHC17, ZDHHC7, ZFHX4, ZFP91, ZMYND8, ZNF106, ZNF317, ZNF35, ZNF609, ZNF618
Column: 1471-2164-12-151-S3.XLS-upreg-Gene_Symbol
Caption: further analyzed using the DAVID Bioinformatic Resource http://david.abcc.ncifcrf.gov/home.jsp and was found to correspond to 18**3**  Additional file 3Table S1: Transcripts over-expressed in IVM oocytes compared to immature oocytes (GV)  Click here for file

Paper: PMC3068982
